Paper: PMC4377058
Source: Rummagene, which extracts columns of genes from supplementary tables. Genes are given as human symbols even where the study used another organism, and not in the table's order.

Column: 13075_2015_Article_555.nxml--Unnamed_1
Caption: regulated at different levels (grey-filled symbols of genes in Figure S1 in Additional file **3**)  Potential genes directly related to rheumatoid arthritis that constitute direct targets of the validated miRNAs--CCND1CHUKFGF2FZD4IL36BIL36RNIRAK2LRP6miR-16ADAMTS5BCL2FOXO1
Genes (9): APC CHUK FGF2 FOXO1 FZD4 IL6ST PIK3C2A PRKCE XIAP

Column: 13075_2015_Article_555.nxml--Unnamed_2
Genes (5): APC BCL2 BMPR2 IL38 IL6R

Column: 13075_2015_Article_555.nxml--Unnamed_4
Genes (10): ADAMTS5 BCL2 BMPR2 CCND1 CHUK FGF2 FZD4 IL6R IL6ST PRKCE

Column: 13075_2015_Article_555.nxml--Unnamed_5
Genes (11): ADAMTS5 BCL2 CCND1 CHUK FGF2 FOXO1 FZD4 IL36B IL36RN IRAK2 LRP6
